Paper: PMC9643161
Source: Rummagene, which extracts columns of genes from supplementary tables. Genes are given as human symbols even where the study used another organism, and not in the table's order.

Column: 41556_2022_998_MOESM20_ESM.xlsx-Extended_Data_Fig_7_raw-Extended_Data_Fig_8a
Genes (12): ACTB ASCL1 CXCR4 MESP1 MIXL1 NANOG PAX6 POU5F1 SOX1 SOX17 SOX2 TBXT
